Gene lists read by software from the paper's tables and supplementary files (Rummagene). Names were converted to human gene symbols, whatever the organism studied; row order is not kept.

Genes (5): UPK2 PCNA PLK1 CLDN4 KRT13
Column: pone.0051404.s002.doc-0-Gene
Caption: by examining changes in expression of marker genes associated with differentiated urothelium, including UPK2 (**Table S1**)  Verification that differentiated NHU cell cultures used for Affymetrix arrays expressed established urothelial differentiation-associated genes. Analysis of marker gene expression from arrays performed at 144 h post induction of differentiation by ABS/Ca2+ and TZ/PD protocols compared to the autologous 24 h non-differentiated control culture. Results expressed as log2 fold change. A minus denotes a reduction in expression. The panel of marker genes assessed were: PLK1. Cell cycle/proliferation marker. Cytokeratins. Whereas KRT7 is expressed by all urothelial layers in situ and showed no change following differentiation; KRT13, a marker of transitional differentiation was upregulated and the KRT14 squamous differentiation marker was downregulated [14]. Uroplakins. Urothelial differentiation was accompanied by expression of uroplakin genes, which in human are restricted to the terminally-differentiated superficial urothelial cells [2], [13]. Claudins. Changes in tight junction composition accompany urothelial differentiation, including expression of claudin 4 [12].(DOC)  Click here for additional data file

Genes (12): BMPR1B ACVR1C BMPR1A BMPR2 TGFBR1 ACVR1B ACVR2B TGFBR2 AMHR2 ACVRL1 ACVR2A ACVR1
Column: pone.0051404.s003.doc-0-Unnamed_0
Caption: full profile of TGFβ type I and II receptor expression is shown in Supplementary **Table S2**  Expression of TGFβ ligands and probes taken from analysis of gene chip data. P = present; A = absent(DOC)  Click here for additional data file

Paper: PMC3526617
